Paper: PMC12613069
Source: Rummagene, which extracts columns of genes from supplementary tables. Genes are given as human symbols even where the study used another organism, and not in the table's order.

Column: mmc2.docx-1-Oncogenic_drivers
Genes (7): BRAF, EGFR, ERBB2, KRAS, MET, RET, ROS1

Column: mmc2.docx-16-Mutation; mmc2.docx-17-Mutation; mmc2.docx-18-Mutation
Genes (22): ARID1A, ATM, BRAF, CDKN2A, EGFR, EPHA3, EPHA5, FAT1, KEAP1, KMT2D, KRAS, MET, NF1, PIK3CA, PTPRD, PTPRT, RB1, RBM10, SETD2, SMARCA4, STK11, TP53
